Gene lists read by software from the paper's tables and supplementary files (Rummagene). Names were converted to human gene symbols, whatever the organism studied; row order is not kept.

Genes (18): PPIB, SDHA, HPRT1, UBC, GAPDH, RPL13A, YWHAZ, HMBS, TUBB, ACTB, B2M, TBP, EEF1A1, RPL41, RACK1, SRSF4, RPL32, ABL1
Column: 12864_2014_6832_MOESM4_ESM.xls-a_between_laboratories_-_HK-Table_S4a_List_of_the_house-keeping_genes_for_the_datasets_from_two_laboratories_HI_and_HR_m_with_RPKM_and_log2_fold_change
Caption: expressed genes varied moderately between the datasets, with a log2-fold change of 0.51 ± 0.**4**  Additional file 4: Table S4: Change of gene expression associated with various factors. a. List of the housekeeping genes for the datasets from two laboratories (HI and HR_m), with the RPKM and log2 fold change. b. List of the most variable genes between the datasets from two laboratories (HI and HR_m), with the RPKM and absolute value of log2 fold change. Table S4c. List of the housekeeping genes for the datasets with two sample preparation methods (HR_c and HR_m), with the RPKM and log2 fold change. Table S4d. List of the most variable genes between the datasets obtained with two sample preparation methods (HR_c and HR_m), with the RPKM and absolute value of log2. (XLS 332 KB)

Genes (111): FOXQ1, TRMT61A, IL17B, GALNS, POLR2J, SPOCK2, SLC25A29, NDUFA3, A1BG, CTSD, SAA4, UBALD1, DDIT4, TBX2, SH3BGRL3, CHTF18, RPS6KB2, CITED4, SLC66A1, ANKRD9, CA9, SLCO4A1, NUDT14, NTMT1, PFKFB3, PIGQ, ZDHHC12, ID1, CAPN15, METRN, SIVA1, CD7, SLC6A8, UGT2B4, CDC42EP1, SNORC, CDHR2, TMEM160, CLCN7, MFSD12, SERINC2, RPUSD1, NME3, BCAR1, PPP1R16A, PGAP6, SCGN, KISS1R, SHBG, ST6GALNAC4, RPL18A, HP, SLC12A9, HPX, RARRES2, ORAI1, PAEP, FAM174C, H3C10, REEP4, DUS3L, BRI3, ID3, RHOC, UBE2S, AKAP12, S100A6, SEMA6B, CEMIP, PITX1, ZBTB7B, LRP3, SOCS1, SESN2, APOE, AMN, CEP170B, FUOM, NUBP2, CCDC85B, HES4, SLC16A3, SLC4A2, SCAND1, LSR, SPNS1, SPATA2L, ZNF219, MCRIP2, SACK1G, CD320, POLR2L, NAB2, BOP1, LIME1, MT1X, RTN4RL2, PKMYT1, TCIRG1, LRP1, HAMP, CDO1, FURIN, NPHP4, SAA2-SAA4, FLNA, LMF2, TUBB3, TIMP1, C20orf204, EPOP
Column: 12864_2014_6832_MOESM4_ESM.xls-b_between_laboratories-Unnamed_7

Genes (2266): CIAO2B, OGFR, SMO, MARCKSL1, LPCAT4, GATA2, GTSE1, LAMP1, ANAPC2, SRC, BLTP2, DYNC2I2, CCNY, G6PC3, ZER1, POLD2, VEGFB, DCAF16, HAAO, TMEM59L, GTF3C5, SEMA4C, CHAF1B, CNOT3, ATF5, NDUFS3, RPS21, SLX9, AP1B1, EHD1, PICK1, FANCA, PEPD, NMRAL1, CDKN1B, CDK16, LSR, CARM1, KDM5C, TUBB6, SLC2A8, CHD8, RNPEPL1, BAG3, CADM4, COPS9, RTL8C, MRPS24, MRPS2, WBP2, MRPL41, SPON2, PKIG, FKBP11, SLC66A1, RPS10-NUDT3, E2F4, TRIO, ATP13A2, TRAPPC12, B3GAT3, TUBB2A, NAGPA, LRRC47, TNNC1, GEMIN4, TMED1, GOLGA3, ZFPL1, FAU, GAK, PAQR4, USP11, NCAPH2, ANP32B, VAT1, SLC25A29, SMOX, ZBTB9, TXLNA, FADD, NAXD, ALG12, TEPSIN, OAF, SMARCB1, JUP, U2AF2, COL9A3, DGKD, GET3, DKK1, GPR35, LMNB2, SELENOH, PDXK, INTS1, PLBD2, KLHDC8B, GTPBP3, NPTN, ARSL, RPL12, MAP3K11, SLC38A5, MLLT1, GSTO1, PRKCZ, MPV17L, APOA5, C11orf68, PRKACA, GDI1, DAPK3, RNF31, INCENP, MORC2, TARBP2, GNB2, TGFBRAP1, HINT3, TMEM52, SLC25A10, PLOD3, SLC27A4, TAX1BP3, HES1, MCM3AP, NPHP4, PCIF1, INTS3, HEXIM2, MLLT6, TRAPPC3, GPAT4, GPR108, DGCR8, TSKU, SMARCA4, CDK4, PCSK9, PI4KB, GATAD2A, MCRIP1, PAGR1, MRPL12, LLGL1, PSMG4, HIC2, ZDHHC18, TGFBR3, NFU1, ITM2B, CYP27A1, TIMP2, IRX3, PITX1, DENND4B, MRPL23, PRXL2C, BRD3, LSM10, ARFGAP1, DPP9, ACO1, KLF13, POLR2L, CDK2AP2, MRPL57, SCNN1A, APH1A, PRMT2IP, VKORC1L1, CCND1, ITPKA, ARRB2, RAB17, C11orf24, KCTD5, ARHGAP35, LRP3, PLLP, SRSF9, SLC4A2, ST3GAL2, REEP4, SRRM2, CD320, CHID1, ADAMTSL4, GAMT, RTN4RL2, NUMA1, PTGES2, PIGG, DECR2, TMEM184B, VAMP5, PTBP1, ARHGAP17, ENSA, ZNF219, PC, GLTPD2, CTNNBIP1, XPO6, RAB11B, SLC25A1, KAT8, NAA60, PLEKHM2, UBA1, RRP9, ZNF384, LSM7, CHMP7, THEM6, SLC25A42, ETV4, RBPMS, TAF4, CLPTM1L, DOK4, ENTR1, ZFAND2B, UNK, GPX1, ENTREP3, NFS1, SMAD7, UBALD2, AP2M1, TLN1, IP6K1, NRBP1, NPM2, TMEM94, LIG1, RABGAP1, NLGN2, GGT7, KIFC3, EDC4, CLPB, PTPRN2, MAPKAPK2, SENP3, LMTK2, CDC37, HSD3B7, MVD, WTIP, KLC1, ARL2, TRAP1, POMGNT2, MAVS, FKBP10, TMEM150A, DDX49, SLC51A, SLC22A31, ABL1, CYBA, CA9, NUP210, E2F1, SCYL1, MON1B, RBM38, PDK2, AFF4, APOC3, PELP1, SNRPB, PPRC1, CENPO, PEG10, CRAT, TRAF2, GMPPB, TMED4, DUS1L, RBM10, POLR1A, MST1, MZT2B, UNC13D, SLC39A4, NUDC, ABHD12, TLE5, RELA, ARHGEF25, BABAM1, COPS7B, TMEM63A, SMIM29, INF2, CNP, SPINDOC, INO80E, NR2F1, MVB12A, CRTC2, RNF26, VPS4A, GALNS, PEDS1, MICAL1, DAG1, SHISA5, SEMA3F, UCK1, KIF18B, GET4, RAB11FIP3, FBRS, CHMP1A, TRIM71, HDDC3, NHERF1, CSRNP1, ILF3, WASF1, DEPP1, MTFP1, CABIN1, PRDX5, S100A1, EP300, HTRA2, CD2BP2, RPS19BP1, DNMT1, PCGF3, DNAJC5, NINL, C4A, SFT2D1, PANK4, NHSL1, PRPF6, CHIC2, PYCR2, NME2, BAP1, HSF1, BCL7C, CXXC1, PRELID1, OGFOD3, MPLKIP, FCGRT, MGAT1, EXOSC6, ZIM2, KIF13A, ZSWIM8, OBSL1, FXYD2, CENPV, FXR2, TMEM109, PHETA1, HMGA1, RRP36, LRRC8A, UBXN6, HNRNPUL2, TUBGCP2, ARID3A, TNIP2, MRPL9, ADD1, ANKLE2, NOL7, ZC3H18, KISS1R, ESPL1, F10, COX5A, HEXD, GTF2IRD1, ZNF787, ATXN2L, CCDC92, BCL2L12, NR5A1, BRI3, ELAC2, ARMC6, SH3TC1, FBXW11, AMBRA1, ZFAND3, CD7, IMPDH1, RABL6, UQCC5, PES1, HDAC6, NOP53, MED15, MPG, GPT2, TMEM259, DNAJB2, NDUFB10, TSC2, YEATS2, HGFAC, ERGIC1, SUN2, H1-0, EHMT1, PHF8, SNRNP70, COPE, RAB11FIP4, DMAP1, DVL2, PTDSS2, SH2B1, EXTL3, VAV2, PLCD3, GALNT2, BBLN, F2, BOP1, UHRF1, RHOT2, MAN2C1, CAPZB, RNF167, LRRC61, ASL, MLST8, NUDT22, MALSU1, RUVBL2, ADM, GPX4, NOP9, CRIP2, CAMSAP3, PUS1, ASXL2, GPS1, TAFA5, SNX8, ARHGEF11, APP, SMG9, PWP2, SLC52A2, FAM193A, ARHGDIA, SEPTIN9, ABHD10, TMUB1, LETM1, RARRES2, RAD23B, CHPF2, EXOC3, NID1, GIPC1, ASPHD1, LSS, OPLAH, NOC4L, PLEKHA6, IGDCC3, NR2F6, SHF, KLHDC3, UBALD1, LONP1, MRGBP, PIP5K1C, PLXNA1, MID1IP1, MCM2, NAGLU, JTB, CDC20, TNRC18, FKBP1A, HIRIP3, DOT1L, TBC1D17, PLIN3, MED16, CLASP1, KLF16, CORO7-PAM16, MXD4, PTMS, PHF1, DHCR7, XYLT2, WNK2, SUPT5H, PPAN, PAFAH1B3, AFF1, C1RL, HEBP2, BSG, DNPH1, DHX37, BRAT1, TTYH3, SBNO2, GNA11, CAVIN1, MAD2L2, DHRS11, VAMP2, DHRS13, PLK1, KDELR1, SLC35A2, PROC, CCDC85C, PRRC2B, KPTN, DEF8, GSDMD, RIPOR1, TADA3, NAB2, IL32, SMOC1, OAZ1, QPCTL, BOK, PIEZO1, PLXNB2, PHLDA3, LRRC75B, R3HDM4, FPGS, ROGDI, TRABD, SNRNP25, RNF44, ADRA2C, DIDO1, CUL7, TMEM63B, MAGEF1, RUSF1, CPSF1, MAZ, AKT2, PAF1, TPRN, DMTN, CDC25A, SLC25A23, SCRIB, TRMT61A, XPO7, ZNF664, MPST, TGFB1, MRPL58, TACC3, TNFRSF1A, STK40, PCSK1N, XRCC3, CNTROB, PPARD, TRIP10, PXN, ONECUT1, FUBP3, ASAP3, LIMK1, MCM5, CPN2, STC2, SLC61A1, SURF1, RHBG, CHCHD2, METRN, TBC1D14, PI4KA, FGFRL1, MYDGF, ACTN4, URGCP, YWHAG, DBNDD1, UBN1, CTTN, NR1H3, SMPD4, SCAF1, PPM1F, TRNP1, PTPN1, HS6ST1, TLNRD1, TOR4A, RETREG2, SORBS3, NT5C3B, LPCAT1, DUS3L, H6PD, VMA22, FTH1, TYK2, PRR14, HES4, IGFBP1, TOMM40, INTS5, SERPINF2, MYADM, TMEM198, TKFC, PCED1A, KATNB1, BCAM, SLC19A1, P3H4, SHFL, HSD11B2, SNORC, TLCD1, CFL1, LRRC45, TCFL5, PRAG1, NUCB1, WDR13, LY6E, GUK1, RAB7A, SAC3D1, ASPSCR1, MRPS26, MTX1, TMC6, RANBP1, GRB7, ATG101, STAP2, KIAA0930, LIME1, EXOC7, UBQLN2, SNX17, RNF40, CERS4, MBNL3, SFN, DLGAP4, ADCY9, TNIP1, SARS2, AGO2, WRAP73, POLRMT, ZDHHC12, GPX3, MEPCE, VASP, TMEM70, CLPTM1, CNPY3, C1QBP, PNPLA2, VCP, GNAI2, SEC16A, TELO2, SLC12A4, ATP6V0A1, RASSF3, PSMD8, TOLLIP, EPHX1, CHTOP, ALG1, CHPF, INTS15, TBC1D8, RAD23A, DPH1, ITM2C, RNF25, PGS1, DCAF15, PNPLA6, FAM234A, PPIL2, EPB41L1, RFNG, NTHL1, SLC3A2, SOX13, GATD3, PEMT, HDHD3, THOP1, PCBD1, RNF220, MAPKAP1, SLC46A1, LSM14B, MBOAT7, RPS10, MTG1, GGA3, DHX38, P3H1, STAT6, DBNL, MSX1, SLC30A1, SDR39U1, PDF, MYO1E, RPUSD2, ZNF672, GLRX5, CHMP4B, PHB2, NDUFS8, NR6A1, COMMD5, TEDC2, SLC25A11, IER2, ZNF282, TMEM219, UBXN1, ST6GALNAC6, CKAP4, OTUD5, IRF2BPL, IGFBP4, RPUSD3, PIDD1, RPL18A, MPND, ADAP1, CRLF1, XAB2, HGS, EBPL, MEX3D, SCARA3, MINK1, TCF3, CTDSP1, HYAL2, ACOT7, KLC2, CANT1, MRPL53, CCM2, HPS1, NECAB3, UBE2J2, ANXA11, CSNK1D, BLOC1S1, TRAPPC5, RPL27A, SDHAF1, BCAR1, PNMA1, WDR45B, BHLHE40, RDH14, SPRY4, ZNF512B, HINT2, DLST, SLC22A23, NGEF, CDC42EP1, PGF, ANAPC7, FADS3, RBM14, HDGF, MYC, CLTB, SBF1, EFNA4, MAF1, PSKH1, DUSP9, SERPINH1, SSUH2, CDK5, FHOD1, DUT, ZNF503, GRK5, NDUFS6, METTL26, CCAR2, WDR82, ECSIT, EFR3A, RNPS1, KLC4, ZNF362, B4GALT7, DOCK6, ZNF358, AAMP, SRF, CCDC86, DHX30, TSPYL4, SPC24, TFR2, COG8, GRN, COL27A1, ST20-MTHFS, ADISSP, NFYC, IPO7, FAM50A, PDXP, ARFRP1, KAT5, SPR, CARD19, NF2, MAP4, MFN2, CAPN10, SPRING1, RAP1GAP, MED25, PMM2, PDCD2L, ATXN7L3, ZFP36L1, AMN, TCIRG1, NOTUM, TM7SF2, CHFR, VKORC1, SCARB1, EPS8L2, HS1BP3, LARGE2, SMG6, ANXA6, ERF, HSPBP1, NACC1, CHMP6, MICOS10-NBL1, CHST14, SEMA3B, ZC3H3, FAM117A, MYORG, MIER2, ARF1, UROS, WBP11, MAP2K7, FZR1, KXD1, CD151, PPP1R14B, SLC38A12, AP2S1, CSTB, POLR2E, PPP4C, SMDT1, PIP5K1A, STRADA, MOB2, PDIA3, SERPINF1, FUS, SUGP2, CDC42BPB, SF1, GFER, SLC12A9, NAV2, MAD1L1, IQSEC1, TBL3, PRKCD, MZT2A, MAGED4, XRCC1, PIGU, DMAC1, MRPS30, PPP6R1, WDR18, PLEKHO1, SMARCC2, KCTD10, IGF2BP1, CXCL16, FADS2, FBXO31, WDR74, EIF3F, LZTS2, SNX15, RPUSD1, NDEL1, CALM3, CHKB, GLYCTK, NENF, TPST2, CLDN4, TMEM53, HAUS7, BAZ2A, TBX3, WDR62, RBM42, RUSC1, CTU2, HMGXB3, FBXW5, C8orf82, MED22, R3HCC1, ITPR3, SCAMP2, LENG8, YIPF4, NRSN2, SCAMP4, GFUS, TOP3A, ATP6V0E2, STK16, TWF2, TBC1D22A, SLC35E3, PNKD, STIMATE-MUSTN1, IGF2R, LAMB2, TMEM223, FDX2, NCLN, LMNB1, NCOR2, TMEM141, DOLPP1, TBC1D9B, SSNA1, SPOCK2, ARL6IP6, TBC1D22B, TNFRSF12A, NISCH, PAK4, CCDC71, ILKAP, AGMAT, DPM2, ACOT8, SLC39A5, RBM19, FERMT1, TMEM86B, ADCK2, EEF2, CHERP, RASL10B, SPG7, MAGED4B, LDLR, ACAA1, FGFR1, CXXC5, CRYAA, ISYNA1, TAF15, CMTM4, HPCAL1, PFKFB3, TPT1, LRRC3, PTOV1, MOB3A, IRAK1, TEAD3, SLC66A2, SFSWAP, ALKBH6, H2AX, SLC7A5, POLR3E, ARF5, SMARCD2, WDR5, LCN15, ARAF, LIX1L, ABCD1, CENPA, AMDHD2, POLD4, LLGL2, PGLS, NPLOC4, HIRA, ALKBH7, BCR, ALDH4A1, LSM4, CIB1, PCNX3, MEN1, FKBP8, CES2, GDF15, ECE1, CNNM3, SRSF4, PCGF2, GBF1, TUBB3, ANKRD52, CTBP1, MAN2B1, HM13, SELENOO, A1BG, TAF1C, SNAPIN, PMF1-BGLAP, KRT18, NME3, HACL2, TRUB2, SAMD4B, CLCN2, ARPC1B, HES6, MED24, CYB561D2, CMIP, RPL28, CNN2, GOLGA2, ARAP1, XTBD1, SAFB, PFKFB4, PMF1, TP53I3, USP5, ALYREF, FN3KRP, EEIG1, TAF6, ZNF217, MVP, ETHE1, PHF5A, ACVR1B, NDUFB7, UBE2E1, CYC1, DHPS, IFI6, COMMD4, SIVA1, PPP1CA, DLK1, RPL38, CCS, AGXT, CSK, ERI3, SYNGR2, HNRNPUL1, NPM3, STK25, ADAM15, FOXA1, ATN1, ERCC2, FGFR4, SHARPIN, FBL, LYPLA2, CENPM, ANP32A, SART1, CRTAP, EPN1, CAPN1, MPV17L2, SLC25A39, RBCK1, SUGP1, RPL17, PEX5, PCBP1, ERLIN2, EEF1D, GSR, TP53, ZNF710, SNX9, SLC25A33, PFN1, TFAP4, RNF166, GATD1, SERPINA4, EIF4EBP1, BCL7B, QSOX1, BAX, TMEM161A, FHL3, NUBP2, FAAP100, NABP2, CARS2, PGAP6, C20orf204, QTRT1, ESPN, TSPAN14, ZNF592, STK11, NHERF2, CIAO3, CIRBP, ISCU, FTSJ1, STXBP2, MRPL54, LMF2, SESN2, EIF5A, NAPA, TUBGCP3, TONSL, PPP1R15A, PRMT7, TAOK2, ORAI1, MLXIP, MRPS12, PMVK, PHLDA1, NDUFAB1, SLC25A22, PKP3, SHB, PDCD6, SLC16A3, DDX56, FLII, MYH9, SURF2, CDC25B, TTI1, DNAJA3, POP7, COPRS, TBX2, FEM1B, ISOC2, CDKN1A, CAD, LIMD1, SOCS1, PSPC1, FAM174C, BRD9, ACSS1, ATP11A, SLC75A1, BCKDK, CENPT, HDAC5, TMEM115, ADRM1, GTPBP1, HEXIM1, PKN1, SERINC5, DHRS3, TRPC4AP, PHF23, TBL2, PHC2, PLEKHJ1, MRPL28, NME4, NPRL3, FBXO42, APRT, ALDH16A1, PTPN23, MIDN, IRAK2, URGCP-MRPS24, SMTN, EPOP, GPR107, MGRN1, DNAJC22, SPOUT1, CDC42EP4, ACADS, BRD4, NPC1L1, USP19, CHLSN, RAB1B, TRIR, ORAI3, RPS9, LZTR1, TXNL4A, TAF10, PTPRF, PCOLCE, NCK2, NOSIP, UBE2E3, HACD2, POR, NINJ1, HMBS, PRPF19, AKIRIN1, COTL1, GRINA, GSN, FOXA2, TRIM8, SLC16A13, H1-10, INS-IGF2, NDUFAF8, MAU2, ORMDL3, EWSR1, SF3A2, SOAT2, VAC14, PACS1, RTEL1, CREBBP, CHRD, PRODH2, REXO4, HLA-C, FKBP2, MFSD12, PTPRU, TMEM160, OCEL1, TPD52L2, SPTAN1, TESK1, SPHK1, ANKRD9, SDC4, ATAD3A, SPATA2, TBC1D16, RITA1, ZNF598, MAPK3, BTBD1, JAGN1, UCKL1, RFLNB, RPLP2, AVPI1, TRAF7, FURIN, TRAPPC1, ZNRF1, UBP1, STEAP3, ATP6AP1, DDX54, PPP1R12C, BRI3BP, BPIFB2, RGS19, PPDPF, PIM1, FDXR, TIMM50, ZFHX3, MYO19, COQ4, SPATA2L, MAST2, PLPP3, NDUFV1, SLC20A2, MYL5, SEZ6L2, GPRC5C, PDAP1, MED29, EPAS1, SFXN5, PSRC1, GPAA1, NADSYN1, CCDC85B, FTCD, NCOA2, MIPEP, CX3CL1, ACTR1B, TMEM129, PLD3, HRAS, VPS37C, SMARCD1, PACSIN3, NEU4, CADM1, TEAD4, SLC4A11, SHKBP1, PKDCC, GGA1, UBTF, ARMH3, CRELD2, SURF4, CST3, NUCLEOLIN, MYO18A, ANKRD39, RPS6KA1, LUC7L, ZFYVE21, TROAP, TSPAN4, MAPK8, GYS1, FOXK2, ZDHHC5, CEP170B, TRMU, RABAC1, SLC2A4RG, ZNRD2, RPS2, ZNF740, MSI2, RILPL2, LGALS3BP, CMTM3, GIT1, TSR3, ACTMAP, RAB5IF, MRTFA, YIF1B, APLP2, EMC9, CYGB, ACD, WASF2, ABHD14B, PPP1R37, FASN, RER1, CAPN15, PHGDH, MMP15, UAP1L1, EPHB4, TPRA1, MFHAS1, CD74, LTBR, C15orf61, MTCH1, ZGPAT, UBE2C, CPT1A, AKR7A2, PEX26, CBX4, EIF4A1, CITED4, RAD9A, RBP4, NT5DC2, LRP5, GMPPA, AP3D1, SEMA6B, WDR1, CEBPA, SEMA4G, ISG15, STUB1, FBXO9, CTSH, SPATA20, RCC2, SAPCD2, PLXND1, PPP5C, TMED7-TICAM2, ABCC1, GANAB, LRPAP1, ZNF593, STX10, HAGH, PDE6D, ASCC2, PDIA4, GALE, WBP1, PLEKHG6, CYBC1, USP22, ARHGAP1, CDK12, VGLL4, SH3GLB2, SSBP4, MGAT4B, HLA-A, RNF123, TRPV2, CHCHD10, LAMTOR1, NPAS2, MTG2, ZC3H7B, MAN2B2, ELOF1, GADD45A, PLXNB1, GADD45GIP1, C20orf96, KAT2A, RAVER1, LRP10, SPAG7, APOE, URM1, PIM3, MRPS34, MTMR12, TBCC, INPP5A, NDUFB11, SGF29, MYBBP1A, GNA12, RRP12, IGSF8, MRPL34, ZNHIT1, AGAP3, DEXI, WFS1, RAB20, HDAC11, ARHGEF1, SPECC1L, IGF2BP2, MTMR14, UBE2M, AKAP8L, CPSF4, MRPL4, ZBTB7B, HS3ST3B1, P4HB, ASF1B, BCL3, CRIP1, CARHSP1, HTT, RREB1, TPCN1, PYGB, SERINC2, SREBF1, GM2A, KIAA2013, ACTR5, NDUFA3, DR1, CNPY2, ABCC10, SUPT6H, TSPAN9, BAIAP2L2, HDGFL2, LRWD1, STX4, ATP1B1, TRIB3, SLC43A1, NADK, TGM2, SCAF4, POLA2, SIGMAR1, PTP4A3, ECI1, GPR137, ACAP3, IL17B, DCXR, NIBAN2, AP1AR, MRPL38, VEGFA, SSC4D, ATP2A2, AP2A2, DNAAF5, BRD1, AP1M1, GDPD5, AGFG2, FLNA, PTK7, PNKP, POLE, EMD, FARP1, PPP1R16A, LAD1, C12orf57, TSEN54, AXIN1, DAB2IP, CLSTN3, HMOX1, TRIM41, TMEM256, BID, TBC1D10B, SGTA, TTC7A, NANS, LMNA, MOCS3, FOXA3, IL4R, SRARP, TNKS2, CCDC97, ENDOG, DNAJC7, HCFC1, ACTN1, LARP4B, INPP5D, VWCE, SH3BP1, CAMK1, ANKZF1, RAB24, CAPNS1, RMI2, GJB1, TMEM170A, TXNRD2, DLG1, ESRRA, MRPL52, HCFC1R1, GREB1, RALBP1, IRF2BP1, ZNF703, ANPEP, TOR1A, HSD17B10, COQ8A, GTF2I, PRKCSH, KAT6A, HSPB1, ACBD6, KHSRP, CEBPB, GRK2, SIK1, AZGP1, QPRT, MOGAT3, SYVN1, CD276, GHDC, SARDH, ARL6IP4, NFE2L1, PATZ1, ATP13A1, MAP2K2, PKMYT1, NR1H2, GCAT, FASTK, MAP2K3, TNFRSF14, SOX12, GRAMD1A, HPN, CCDC124, CREG1, FBH1, NUDT16L1, E4F1, GAA, HDAC10, EXOSC4, BRMS1, MBTPS1, CLN3, SAMD1, RPL23, PKM, ABHD14A, SDF4, COMT, ACIN1, NDE1, SLC17A9, MCRIP2, RHOB, TK1, GPN2, EMC4, PIGO, GATA4, SLC38A3, OXLD1, AGAP1, RPL37, MGAT2, SCAND1, TIMM13, RHOG, TRA2A, HKDC1, ASGR1, AHNAK, CHAF1A, FAM171A1, NHSL3, IDH2, PPP1R9B, DNM2, SNRPA, UNC45A, RAB32, PEX16, SEC61B, PRPF31, DDX6, STRN4, RPTOR, EPS15L1, ITPA, TLE1, CLASRP, SLC25A3, TRIM28, MRPL37, PAQR7, DVL3, SLC1A5, ZNF581, FLCN, PRR11, RPS27, AKT1S1, MCUR1, TMEM37, SZRD1, ZNF687, PDLIM7, SPNS1, PQBP1, DEAF1, AMPD2, SNX12, DGCR2, RPRD2, MADD, EVA1A, PIN1, DENND1A, ZCCHC3, NDUFS7, FARSA, HYAL1, INPPL1, NXT1, CCNK, PPP2R5D, GLYR1, OS9, RNF130, GNAZ, HNRNPA0, SNAPC2, JUN, DNAJC4, AKAP8, BTBD2, SRRT, SETD5, PHF12, SACK1H, SECISBP2, CALR, HUWE1, RPS6KA4, SLC6A8, CDT1, EIF4G1, ATP6V0C, ARHGEF40, STX5, TPRG1L, PODXL2, ARHGEF16, YARS2, CIZ1, TIMM44, OVCA2, CKB, PAXX, USF1, NR1D1, TINAGL1, TEN1, SCLY, GIGYF1, USP6NL, DRAP1, SGSH, POFUT2, TACO1, JMJD4, FN3K, RNF126, CRB3, SDF2L1, BST2, DAZAP1, NAXE, THOC6, PTPA, TJAP1, ACP2, MAEA, RPS15, MRPL2, FZD5, POLD1, DDIT4, ZC3HAV1L, DBN1, POMK, STMN3, ATP8B2, MBD6, CRIM1, CDHR2, NELFA, NAT9, GTPBP2, TRRAP, ERBB2, FAM120A, USF2, BCKDHA, SAFB2, AGRN, SLCO4A1, KHNYN, UBE2O, TRAF4, DIS3L2, TTLL12, DCAF4, COX5B, EID2, SLC10A3, CCDC137, MIXL1, COL18A1, WDR81, TEAD2, C4B, LCAT, ST3GAL4, FCF1, GCHFR, PLEKHB1, ECHDC2, RPAP1, FOXQ1, NECTIN2, PUF60, ARHGEF10L, ZNF768, MOGS, AQP11, SRCAP, NUDT8, VPS18, PIH1D1, TST, CDC34, SNF8, MBD3, ELK1, HMG20B, CERS2, CHST12, MOB1A, EGLN2, PTPRH, MLF2, CCDC22, ESYT2, NUP188, MYO1D, DHRS2, RNH1, CORO1B, SLC38A10, PIK3R2, PFKL, MTSS2, SEC61A1, RNF187, HNRNPR, LEMD2, TXNDC11, NOC2L, TSEN34, RECQL4, RPS6KB2, HNRNPL, FAM168A, RTKN, RBL1, BCL6, WWP2, KEAP1, MUS81, NRIP1, UBAC2, C19orf25, TOP1MT, ZMIZ2, FUOM, TMEM250, MTA2, NMB, MTHFS, HNRNPAB, NT5C, MANF, UXT, POLR2A, SNAP47, BRPF3, MCAT, EFHD2, TESC, NSMCE4A, PMPCA, SLC33A2, FBXL19, IRF3, OSGIN1, TNPO2, PPP6R2, MYL9, GPER1, MRPL11, MGMT, KDM2A, GRTP1, ST6GALNAC4, MRPL55, C1orf122, REXO2, SP5, PLCB3, LMAN2, RPL13, TLCD3A, MIIP, ZMYND19, PRMT1, SCO2, CLSTN1, CLPP, TUSC2, MAN1B1, RGP1, LRMDA, CLN6, GMEB2, SLC29A4, KDM4B, HNF1A, DPM3, B4GALT1, SLC7A1, KTI12, NDFIP1, KDM2B, SETD1A, GSDME, AOC3, LDB1, GAR1, GRK6, SLC39A13, B4GALT2, KANSL1, BACC1, CACFD1, NSMF, STARD10, RUFY1, ZNF444, POLR2J, PSMB10, ABCB6, CDK9, TYRO3, UBL7, ITGB2, VPS72, CSNK1E, CHAMP1, DBNDD2, RRP1, PRAP1, RANBP3, PCBP4, RAB35, TMEM51, DDRGK1, PHF13, RXRA, SF3B4, CENPB, ZBTB7A, TMEM147, H3C10, GNPTG, IPO4, MTA1, PCYT2, ZNF689, CDK18, LAMA5, CEP250, RNASET2, KIF1C, SREBF2, SF3A1, CLEC16A, YDJC, HPD, KLHL21, ULK3, ZNF428, KCTD2, BAHD1, YKT6, ZC3H4, MAML1, MIEN1, GALK1, PTPRS, CTSD, CYP2W1, ADI1, BAG1, GMDS, ARF3, AXIN2, NDRG1, SMG5, ATG9A, KIAA0319L, DDA1, SLC12A7, PACS2, ELAVL1, PACSIN2, YJU2, ATP5F1D, FNBP1, CHCHD6, SH3GL1, PXMP2, WDR4, STK35, RAB12, AKT1, PGAM5, PFAS, CYTH1, G6PD, LTBP3, MACROH2A2, CYB5R3, B3GALT6, GTF3C1, PYCR1, EMC6, FUT6, YAP1, MRPL10, DCTN3, SEC14L1, NELFB, TMEM39B, RPSA, ID1, PTTG1IP, PRXL2B, HABP4, RALY, ATPAF2, AK1, CITED2, MYO1C, TSSC4, SLC39A3, PPP1R35, FITM2, RHOF, NKD1, IL17RE, TRMT1, P3H3, TRIM47, FGFR3, MACROD1, SCAMP5, TOM1, NOP14, FBXO2, EGR1, MICOS13, BLOC1S4, NCKIPSD, MARK2, SUMO3, PAWR, REEP6, ENTPD6, MPDU1, CPSF7, RASSF7, PHF19, POLE4, COQ2, GTF2F1, DAPK1, RPIA, EPB41, CLCN6, PLCG1, CBR1, TMEM120A, NLE1, ZMIZ1, GTF2A1, GOLIM4, LRP1, UQCR11, IGF2, CLK3, TIMM29, ZYX, HNRNPM, COL9A2, NDST1, ABCC6, TSPAN33, RAMP2, TEX264, ITGB5, SACK1G, RPL18, ABHD2, EEFSEC, PDPK1, TMEM248, PPP3R1, TMEM134, NACC2, BLVRB, HNF4A, FHIP2B, RRBP1, FBXL12, UBAP1, SKI, MYBL2, FBXL6, UPF1, CLCN7, PPAN-P2RY11, SMPD1, PHKA2, SMYD5, ZCCHC2, FXYD1, PHRF1, CPLX2, ACADVL, CDK2AP1, SYMPK, MAT1A, TBCD, OGG1, TMEM205, PIGQ, AIP, CARD10, SLC35H1, EFNA2, CHST13, ISCA2, YIF1A, BCL2L1, ZNRF3, AGPAT3, SLC6A11, NAA10, AKIRIN2, QSOX2, FASTKD4, SMCR8, STIM1, WIPI2, IMPA2, CBS, GRWD1, RANGAP1, ETNK2, VASN, RAB40C, CEBPD, ARRDC1, THAP11, RCC1L, SFT2D2, NAT14, TMEM132A, DUSP16, EIF3G, MOSPD3, SAP30, CCNF, RCE1, PKN3, RBM27, SRM, CDCA4, KHK, PXDC1, KLF6, CTNS, PIAS4, SELENON, ZNF692, RAPGEF1, SDC1, PNPLA3, U2AF1, DYNLL2, ARHGEF2, TCF25, EVL, MPC2, MAFK, ITPK1, PSMG3, ZMAT5, NSUN2, HYOU1, CMTR1, SURF6, MAP7D1, PIGZ, SNTA1, MVK, STARD3, NXN, MAPK12, LGR5, POMGNT1, TTC38, ARPC4, CIC, ZDHHC7, REPIN1, MIF, FOXP4, ZNF511, AP2A1, PRADC1, SCAP, DCBLD1, TIPE1, SIRT2, GSK3B, ETS2, B4GALT5, KRT8, ARL5B, H4C5, BCL2L2, PEX14, OGDH, CUEDC2, CRELD1, TUFM, EIF4H
Column: 12864_2014_6832_MOESM4_ESM.xls-d_between_methods-Unnamed_7

Paper: PMC4378340 (part 1 of 2)
